Source: Rummagene, which extracts columns of genes from supplementary tables. Genes are given as human symbols even where the study used another organism, and not in the table's order.

Genes (34): GPRC5A MUCL1 ITGB6 FN1 ATP6AP1 BSG FADS2 PRKCSH NDUFB9 SPARC NDUFB2 CCT4 CRACR2B HSPB1 TXNDC17 UBA52 CRABP2 GNAS FASN FLNA TLE5 CLDN3 LUM MUC1 SCD TMBIM6 STMN1 TMEM123 POSTN COL3A1 MYL12B NDRG1 KRT8 CLDN4
Column: bbae551.nxml-Table_2-mclSTExp

Genes (37): ATP6AP1 TXNDC17 GNAS TMBIM6 POSTN EIF3B SPARC KRT8 IFI27 NDRG1 CCT4 MUC1 NDUFB9 CLDN3 COL3A1 SRSF5 CRABP2 HSPB1 FADS2 BSG STMN1 HNRNPUL2 FN1 LUM SAT1 FLNA SRSF1 MYL12B PRKCSH UBA52 SCD TMEM123 HMGB2 CLDN4 FASN TLE5 NDUFB2
Column: bbae551.nxml-Table_2-BLEEP

Genes (39): NDUFB2 GNAS CRACR2B MID1IP1 ATP5PO TNC SCD MRPL51 TMEM123 AGR2 SRSF1 NDRG1 COL3A1 HLA-B MUCL1 MYL12B STMN1 PRKCSH CLDN4 GATA3 MGP GPRC5A PDCD5 HSPB1 CRABP2 FN1 ITGB6 CCT4 FASN TXNDC17 FADS2 HNRNPUL2 NDUFB3 LUM KRT8 TMBIM6 NDUFA1 TANC2 TMEM14B
Column: bbae551.nxml-Table_2-THItoGene

Genes (44): STMN1 MID1IP1 CPNE1 CCT4 MRPL51 KRT8 ITGB6 NDUFB3 FOXP4 LUM COX5A UBAP2L FN1 VIM TMEM14B NDUFB2 TXNDC17 NDUFC1 SCD NDUFA12 MYL12B ARF6 ATP5PO ATP5PD GPRC5A TANC2 TEX2 NDUFA1 TNC PDCD5 HSPB1 CRACR2B FADS2 TMBIM6 NDRG1 TMEM123 POSTN CRABP2 FASN COL3A1 CLDN4 SPARC SRSF1 GNAS
Column: bbae551.nxml-Table_2-His2ST

Genes (45): TMEM123 FADS2 STMN1 MYL12B MRPL51 FN1 NDUFB3 TMEM14B SCD MRPL21 SNRPD3 FAM193B FASN SRRT PDCD5 PRKCSH NDUFA1 NDUFB2 MID1IP1 CCT4 ATP6AP1 INTS8 ATP5PO UBAP2L CLDN3 MAGEF1 CPNE1 TMBIM6 CLDN4 RNASET2 GNAS TANC2 SRSF5 HNRNPUL2 HMGB2 ARF6 SRSF1 ATP5PD TXNDC17 CRACR2B XPO6 ITGB6 DNAJC1 TNC NDRG1
Column: bbae551.nxml-Table_2-HisToGene

Genes (44): NDUFB3 HNRNPUL2 CXCL10 GNAS FARP1 TNC GPRC5A TMEM123 ATP5PD NDUFA12 SRRT NDUFS1 MYL12B UBAP2L HMGB2 SCD FASN INTS8 MAGEF1 CLDN4 TMEM14B NDUFB2 CRACR2B ARF6 TXNDC17 SRSF5 SRSF1 STMN1 MID1IP1 KMT2B TEX2 NDUFA1 AGR2 ITGB6 LUC7L3 TANC2 XPO6 PDCD5 CCT4 TMBIM6 NDUFC1 GATA3 HLA-DPB1 FN1
Column: bbae551.nxml-Table_2-STnet

Genes (20): FN1 CLDN3 RHOB HLA-DRA STMN1 CD74 SCD COL3A1 NDRG1 CRABP2 CLDN4 UBA52 FASN HSPB1 TMEM123 GNAS SPARC HLA-B VIM MYL12B
Column: supplementary_materials_final_bbae551.pdf-9-Gene

Genes (24): FLNA HMGB2 HLA-DPA1 ITGB6 MUC1 CCT4 KRT8 NDUFB2 C3 TMBIM6 BSG TIMP1 TXNDC17 FADS2 ATP6AP1 POSTN S100A14 CRACR2B GPRC5A PRKCSH TLE5 MUCL1 LUM NDUFB9
Column: supplementary_materials_final_bbae551.pdf-9-Gene_1

Paper: PMC11952928
